Paper: PMC8975082
Source: Rummagene, which extracts columns of genes from supplementary tables. Genes are given as human symbols even where the study used another organism, and not in the table's order.

Column: bls-4-38-s004.docx-0-Gene
Genes (24): ABL1 ANKRD26 ARID1A ASXL1 ASXL2 ATG2B ATM B2M BCL2 BCL6 BCOR BCORL1 BIRC3 BRAF BRINP3 BTK CALR CARD11 CASP8 CBL CCND1 CCND2 CCND3 CCR4

Column: bls-4-38-s004.docx-0-Gene_1
Genes (23): CD28 CD58 CD79B CDC25C CDKN2A CEBPA CNOT3 CREBBP CRLF2 CSF3R CSNK1A1 CUX1 CXCR4 DDX3X DDX41 DIS3 DNM2 DNMT3A DNMT3B EED EGR1 EP300 ETNK1

Column: bls-4-38-s004.docx-0-Gene_2
Genes (24): ETV6 EZH2 FAT1 FBXW7 FGFR3 FLT3 GATA1 GATA2 GATA3 GNA13 ID3 IDH1 IDH2 IKZF1 IL7R IRF4 JAK1 JAK2 JAK3 KDM6A KIT KLF2 KMT2A TENT5C

Column: bls-4-38-s004.docx-1-Gene
Genes (24): KMT2D KRAS MAP2K1 MAPK1 MAX MED12 MEF2B MPL MYC MYD88 NF1 NOTCH1 NOTCH2 NPM1 NRAS NT5C2 PAX5 PDGFRB PHF6 PIGA PLCG1 PLCG2 PPM1D PRDM1

Column: bls-4-38-s004.docx-1-Gene_1
Genes (24): PRKCB PRPS1 PTEN PTPN11 RAD21 RBBP6 RELN RHOA RPL10 RUNX1 SETBP1 SETD2 SF1 SF3B1 SH2B3 SMC1A SMC3 SPEN SRP72 SRSF2 STAG2 STAT3 STAT5B SUZ12

Column: bls-4-38-s004.docx-1-Gene_2
Genes (16): NSD2 TAL1 TCF3 TERT TET2 TNFAIP3 TP53 TPMT TRAF3 U2AF1 USP7 WT1 XPO1 ZBTB7A ZMYM3 ZRSR2
